Paper: PMC10078619
Gene lists read by software from the paper's tables and supplementary files (Rummagene). Names were converted to human gene symbols, whatever the organism studied; row order is not kept.

Column: KAUO_2_2178996.nxml-Table_1-Symbol
Genes (11): CHMP4B, GJA8, TDRD7, TBC1D20, RRAGA, EPG5, FYCO1, OPTN, LACRT, PIKFYVE, TBK1
